Gene lists read by software from the paper's tables and supplementary files (Rummagene). Names were converted to human gene symbols, whatever the organism studied; row order is not kept.

Genes (9): APP, C2, C3, C4A, C5, C6, INSM1, PSEN2, PTPRN
Column: main.nxml--Items_1
Caption: the construct and items. The outer VIF indicates the multicollinearity among the items. See **Table 5**  Outer VIFAD5C1C2C3C4C5CO1CO2CO3CO4CO5

Genes (5): C2, C3, C4A, C5, PSEN2
Column: main.nxml--Items
Caption: the construct and items. The outer VIF indicates the multicollinearity among the items. See **Table 5**  Outer VIFAD5C1C2C3C4C5CO1CO2CO3CO4CO5

Paper: PMC10006525
